Paper: PMC6759680
Source: Rummagene, which extracts columns of genes from supplementary tables. Genes are given as human symbols even where the study used another organism, and not in the table's order.

Column: 535_2019_1596_MOESM3_ESM.docx-0-Oncogenes_Sequenced_Exon_Area
Caption: Supplementary file3 (DOCX 82 kb)
Genes (20): ARID1A, BAP1, AKT1, BARD1, CDKN2A, BRCA2, BRCA1, ALK, APC, CCND1, AKT3, CDK4, BCL2L11, ARID2, BRAF, CHEK2, ATM, AXIN1, ABL1, AKT2

Column: 535_2019_1596_MOESM3_ESM.docx-0-Oncogenes_Sequenced_Exon_Area_1
Caption: Supplementary file3 (DOCX 82 kb)
Genes (20): ERBB2, IDH1, CUL3, FGFR2, ERBB3, EGFR, FBXW7, IDH2, FGFR4, ERBB4, EP300, FGFR1, FGFR3, DDR2, HRAS, ENO1, CREBBP, CTNNB1, EZH2, FLT3

Column: 535_2019_1596_MOESM3_ESM.docx-0-Oncogenes_Sequenced_Exon_Area_2
Caption: Supplementary file3 (DOCX 82 kb)
Genes (20): MET, JAK1, MYCN, JAK3, MAP2K4, IL7R, MDM2, MTOR, MAP3K1, MAP2K1, KRAS, KEAP1, IGF1R, NFE2L2, IGF2, MYC, NF1, KIT, JAK2, MAP3K4

Column: 535_2019_1596_MOESM3_ESM.docx-0-Oncogenes_Sequenced_Exon_Area_3
Caption: Supplementary file3 (DOCX 82 kb)
Genes (20): RAD51C, PIK3R1, NRG1, PTEN, PDGFRB, PBRM1, RB1, NRAS, PTCH1, RET, RAC1, RAF1, PIK3CA, NOTCH3, NOTCH2, PALB2, RAC2, PDGFRA, NT5C2, NOTCH1

Column: 535_2019_1596_MOESM3_ESM.docx-0-Oncogenes_Sequenced_Exon_Area_4
Caption: Supplementary file3 (DOCX 82 kb)
Genes (10): ROS1, SETD2, STK11, TP53, STAT3, SMARCA4, VHL, TSC1, SMO, SMAD4

Column: 535_2019_1596_MOESM3_ESM.docx-0-fusion_genes_Sequenced_Intron_Area
Caption: Supplementary file3 (DOCX 82 kb)
Genes (12): RET, ERBB4, AKT3, BRAF, ROS1, EGFR, ALK, NOTCH1, NRG1, RAF1, FGFR3, FGFR2

Column: 535_2019_1596_MOESM3_ESM.docx-0-fusion_genes_Sequenced_Intron_Area_1
Caption: Supplementary file3 (DOCX 82 kb)
Genes (20): WDCP, KIAA1549, CIT, SLC34A2, EZR, FN1, KLC1, AGTRAP, ESRP1, KIF5B, SDC4, MAGI3, TACC3, CCDC6, CD74, SLC45A3, GOPC, EML4, SEC16A, EPB41

Column: 535_2019_1596_MOESM5_ESM.docx-0-Gene
Caption: Supplementary file5 (DOCX 135 kb)
Genes (36): FGFR1, AKT1, KIF5B, PDGFRB, ERBB2, ERBB3, KIT, JAK1, NOTCH2, NT5C2, ERBB4, NBPF20, ARID2, NF1, CIT, FBXW7, AXIN1, CREBBP, CCDC6, RAF1, MAP3K1, PIK3CA, PTCH1, NOTCH1, SMARCA4, TACC3, BRCA2, APC, IGF1R, STK11, TP53, NRG1, CHEK2, NOTCH3, JAK3, SMO
